Source: Rummagene, which extracts columns of genes from supplementary tables. Genes are given as human symbols even where the study used another organism, and not in the table's order.

Genes (7): CIDEA MT-CO2 PRDM16 TBP UCP1 UCP2 UCP3
Column: NIHMS425602-supplement-1.pdf-11-Unnamed_0
Caption: at the end of each PCR. Real time PCR primers sequences are listed in **Supplementary Table S1**

Paper: PMC3529640
